Source: Rummagene, which extracts columns of genes from supplementary tables. Genes are given as human symbols even where the study used another organism, and not in the table's order.

Genes (5): ACTB, CD163, CD44, IL10, SPP1
Column: cancomm.0007.f1.docx-3-Primer

Genes (104): ADM, ADRA2C, ADSS1, AGXT, AK4, ALDOC, ANGPTL4, ANGPTL6, ANKRD37, APBB1, ASCL2, ATP8B3, BNIP3, BNIP3L, CALHM6, CASS4, CD70, CDHR5, CERCAM, CFAP251, CHAC1, CLMB, CXCR4, CYTIP, DDIT4, EEF1A2, EFEMP2, EGLN3, ENHO, ENO2, ETV3L, FANCE, FBN2, FCGR2B, FCGR2C, FCRLA, FCRLB, GBE1, GPRC5C, H2BC5, HIF1A, HILPDA, ICAM5, IRF8, ITGA6, JAML, KDM3A, KIF26A, LDHA, LIPG, LPO, LRATD2, LSP1, MPPED1, MSMO1, MXI1, MYORG, NARF, NDRG1, NECTIN3, NOXA1, NUPR1, P4HA1, PDGFB, PIGR, PLOD2, PNCK, PSAT1, PTPRK, RAB17, RAB26, RASSF7, RGCC, RGS13, RGS16, RIN3, S100A10, SCN5A, SEMA4B, SHISA8, SLAMF9, SLC2A1, SLC2A3, SLC2A5, SLC39A14, SLC6A8, SLC7A1, SLC7A11, SPAG4, SPP1, SULF2, SYTL1, TBC1D22A, TBC1D30, TCAF2, TENT5C, TIFAB, TM7SF2, TMEM45A, TMEM51, TMEM91, URB1, ZFYVE28, ZNF395
Column: cancomm.0007.f1.docx-5-DEG

Genes (665): ABCD1, ABL1, ABLIM3, ABTB1, ABTB3, ACADVL, ACAP1, ACKR3, ADAM12, ADAMTS14, ADAMTS16, ADAMTS18, ADAMTS6, ADM, ADPRHL1, ADRA1B, AFAP1L1, AK2, ALDOA, ALDOC, ALK, ALKBH5, ALOX15B, ALOXE3, AMPD2, AMPD3, AMZ1, ANG, ANGPTL4, ANKRD1, ANKRD37, ANXA5, ANXA8, ANXA8L1, APBA3, APLN, APOH, ARHGAP22, ARHGAP30, ARHGAP45, ARHGEF5, ARID3A, ARID5A, ARLN, ARRDC2, ARRDC3, ARTN, ASL, ATF3, B9D2, BASP1, BCAP31, BCL11B, BCL2A1, BDKRB1, BDKRB2, BEND5, BEST1, BHLHE40, BHLHE41, BID, BIRC3, BMP1, BNIP3, BNIP3L, BRSK1, BTG1, C10orf90, C11orf96, C12orf57, C1QTNF1, C3, C4orf50, C8orf58, CA9, CABP1, CACNA1B, CACNB3, CALCOCO1, CCDC102A, CCDC107, CCDC184, CCDC9, CCL20, CCL3, CCL3L1, CCN4, CCNG2, CCR10, CD300A, CD6, CD82, CD99, CDCP1, CDH13, CDK5R2, CDYL2, CEBPB, CEBPD, CES1, CFAP251, CFAP96, CHIC2, CIART, CIC, CITED2, CLCNKA, CLDN14, CLDN7, CLEC11A, CLEC2B, CLK3, CLMB, CLSTN1, CNOT12, CNOT8, COL5A1, COL6A2, COL7A1, CRACR2B, CSF2, CSF3, CSNK1E, CSRNP1, CSRP2, CTSS, CTTNBP2, CXCL1, CXCL8, CYBA, DAB2, DACT1, DACT3, DBH, DCN, DCUN1D3, DDX3Y, DDX41, DEPP1, DIPK2A, DLG4, DNAJB2, DNER, DOCK5, DOCK8, DPP9, DPYSL4, DRC9, DUOX2, DUSP1, DYRK1B, EDN1, EEF1A2, EEF1AKMT3, EEF1AKMT4, EFNA3, EFNA4, EGLN1, EGLN3, EGR2, EHD2, EIF4EBP1, ELL, EMD, EMP1, ENDOG, ENKUR, ENO1, ENO2, EPOR, EPS8L1, EPS8L2, ERCC1, ERF, ERO1A, ESR2, EVA1B, F3, FADS3, FAM107B, FAM110C, FAM131A, FAM162A, FAM219A, FAM229A, FAM3A, FANK1, FBXO42, FCAR, FCRLA, FERMT3, FIBCD1, FKBP8, FOSL2, FOXL1, FOXN3, FRMD3, FSCN2, FUT4, GADD45B, GALNT18, GAPDH, GBE1, GCGR, GCKR, GCSAML, GDI1, GDNF, GLRX, GLTP, GLUL, GNA15, GOLGA7B, GPR137B, GPR146, GPR176, GPR68, GPR84, GPRC5A, GPSM3, GPT2, GUK1, GYPC, GYS1, HCAR2, HCAR3, HCLS1, HDHD5, HELZ2, HFE, HIF3A, HILPDA, HK2, HLA-A, HLA-B, HLA-C, HLA-E, HM13, HR, HS3ST3B1, HSD11B1, HSPA5, HSPB7, HYAL3, ICAM1, ICAM5, IDH3G, IER3, IFFO2, IGFBP3, IGFBP4, IGFBP6, IGSF8, IL11, IL16, IL1A, IL1B, IL1RAP, IL1RN, IL24, IL32, IL6, IMP3, ING1, INHBA, INSIG2, IRF2BP2, IRF7, IRS2, ISG20, ISM2, ITGA5, ITGAX, ITGB3, ITPKC, JAM2, JCAD, JMJD6, JPH2, JUN, JUNB, KANK3, KCMF1, KCTD11, KCTD16, KDM4B, KISS1R, KLF17, KLF7, KLF9, KRT4, KRT79, LAMB3, LANCL3, LAPTM5, LBH, LCE1F, LDHA, LHX5, LIF, LMCD1, LONP1, LOX, LOXL2, LOXL3, LPAR2, LPO, LRIG1, LRP1, LRRFIP1, LTBP3, LZTS2, MAFF, MAFK, MANF, MAP1LC3B2, MAP1S, MAP2K1, MAP3K8, MAP6, MAP7D2, MARK4, MB21D2, MCF2L, MED26, MEFV, MEI1, MEIS3, METRNL, METTL26, MEX3B, MFAP2, MFGE8, MFSD2A, MGARP, MIB2, MKRN1, MME, MMP19, MMP7, MMP9, MNMIP1, MPP2, MRGBP, MRGPRX3, MSANTD3, MSC, MT1X, MT2A, MT3, MTMR4, MXI1, MYADM, MYCL, MYDGF, MYO1B, MYO1D, MYO1E, MZF1, NAA80, NAB2, NAGS, NCK2, NCKIPSD, NDNF, NDRG1, NECAB2, NEDD9, NEFM, NFIL3, NFKB2, NFKBIA, NFKBIE, NGLY1, NIBAN2, NIM1K, NKX3-1, NLRP3, NOG, NOL3, NOP53, NOVA2, NPR3, NR4A3, NRIP3, NRN1, NRXN2, NUMBL, NYAP1, OPTN, OSBPL5, OSCAR, P2RY11, P2RY8, P4HA1, P4HA2, P4HB, PAG1, PANX1, PAQR7, PARVB, PAX8, PCBP3, PCDH1, PCSK5, PDE2A, PDE4C, PDGFB, PFKFB3, PFKFB4, PFKL, PFKP, PGAM1, PGF, PGK1, PGM1, PHF1, PHPT1, PI3, PIK3AP1, PIK3IP1, PIWIL2, PKP1, PLA2G4D, PLAUR, PLCH2, PLEK2, PLIN2, PLOD1, PLOD2, PLXNB3, PMEPA1, PNRC1, POFUT2, POFUT4, POU2F2, PPAN, PPFIA4, PPM1J, PPP1R13L, PPP1R16A, PPP1R3B, PPP1R3C, PPP1R3G, PPP2R5B, PRDM1, PREP, PRICKLE2, PRKCB, PRKRIP1, PROSER2, PRSS3, PRSS53, PSD4, PTGS1, PTGS2, PTPRB, PTPRF, PTPRH, PTPRM, PTPRN2, PTPRU, PTX3, QSOX1, RAB17, RAB20, RABEP2, RASSF1, RASSF2, RASSF4, RBM44, RCAN1, RELA, RELB, RHOB, RIMKLA, RIPOR3, RNF122, RNF144B, RNF187, RNF227, ROPN1L, RORA, RPS28, RRAGA, RRAS, RSPH9, RTN2, RUBCNL, RYR1, S100A10, S100A11, SAA1, SAA2, SACK1F, SAMD14, SAMD4A, SAMSN1, SAP30, SARDH, SBNO2, SCG5, SCNN1B, SDC4, SEC14L2, SEC61A1, SEC61G, SELPLG, SEMA6D, SERINC2, SERPINA1, SERPINB2, SERPIND1, SERPINE1, SERPING1, SERTAD1, SESN2, SGIP1, SH2B2, SH3GL1, SHANK1, SHB, SHC3, SHROOM4, SIAH2, SIGIRR, SIGLEC7, SIK1, SIRPA, SLA, SLAMF9, SLC11A1, SLC16A3, SLC16A6, SLC24A2, SLC27A1, SLC27A3, SLC29A4, SLC2A1, SLC2A5, SLC35E1, SLC38A5, SLC39A14, SLC45A1, SLC6A6, SLC6A8, SLC9A1, SMTN, SNAI2, SNTA1, SNX33, SOD2, SORCS3, SOWAHC, SPACA6, SPACDR, SPAG4, SRD5A3, SRGN, SRMS, SSR2, SSR4, STAC2, STARD10, STARD13, STBD1, STEAP3, STK10, SYCE1L, SYDE1, SYNDIG1, SYNPO, SYP, SYT7, SYTL3, TBC1D22A, TBC1D3L, TBC1D8B, TBC1D9B, TBX3, TCAF2, TCIRG1, TFF2, TFPI2, TGFA, TGFB1, TGFBI, TGIF1, TICAM1, TIE1, TIMP1, TLN1, TLR2, TM4SF19, TMED9, TMEM132A, TMEM132B, TMEM151B, TMEM200A, TMEM255B, TMEM44, TMEM45A, TMEM51, TMEM91, TMOD1, TMSB10, TNFAIP3, TNFRSF10D, TNFRSF1B, TNFSF13B, TNFSF14, TNIP1, TNIP2, TNIP3, TNNT1, TNS1, TPBG, TREM1, TRIM29, TRIM8, TRPM2, TUBB2B, TUBB6, TWIST1, UBAP1, UBE2E1, UBE2E2, UBTD1, UBXN6, UCN2, ULK1, UNC119, UPB1, UPP1, UPRT, USP11, VEGFA, VGLL2, VKORC1, VLDLR, VPS37C, VPS37D, VSIR, WDR13, WDR45B, WFDC3, WFDC5, WNK4, WNT5A, YKT6, YPEL3, ZBTB17, ZC3H12A, ZC3HAV1L, ZDHHC9, ZEB2, ZNF175, ZNF395, ZNF503, ZNF581, ZNF653, ZNF710, ZNRF1, ZP1, ZSWIM4
Column: cancomm.0007.f1.docx-8-DEG

Paper: PMC12857759
